Paper: PMC9935568
Source: Rummagene, which extracts columns of genes from supplementary tables. Genes are given as human symbols even where the study used another organism, and not in the table's order.

Column: fphar-14-1053805.nxml--Gene
Caption: are demonstrated in Figure 1C. The somatic alterations in the patient are shown in **Table 1**  Somatic variations in the patientEGFRARID1ABLMKMT2DPIK3R2TMBMSI status
Genes (5): PIK3R2, KMT2D, BLM, EGFR, ARID1A
